Gene lists read by software from the paper's tables and supplementary files (Rummagene). Names were converted to human gene symbols, whatever the organism studied; row order is not kept.

Genes (8): CAT, FTH1, GCLM, SLC11A2, SLC40A1, SOD1, TFRC, TJP1
Column: ijms-26-07773.nxml-Table_1-Target_Gene

Paper: PMC12386497
